Paper: PMC8505839
Source: Rummagene, which extracts columns of genes from supplementary tables. Genes are given as human symbols even where the study used another organism, and not in the table's order.

Column: JCMM-25-9617-s004.xlsx-C1_subtype-Table_S1_The_differentially_expressed_genes_of_C1_subtype
Caption: of 520, 292 and 43 DEGs were identified in C1, C2 and C3 (Table **S1**)  Table S1  Click here for additional data file
Genes (381): ITK, FGL2, MS4A6A, RTL9, FCGR3A, CD180, CLDN6, APOL1, SIGLEC8, PIGR, NELL1, CALML5, GCK, CTSW, LRRC15, FLRT1, CRYGB, SULT1C4, MAB21L2, TIMD4, TIPE2, AMHR2, FOXL2NB, FPR3, HLA-DRB5, ECEL1, MAGEA9, AIM2, CXCL9, CRTAM, RNASE2, CAPN6, ADAMTS19, SIX3, GJB2, NTN3, DISP3, CCL19, PAEP, VSTM2B, DCAF12L1, GPR34, FXYD7, SECTM1, HLA-DQB2, OTOG, CNTFR, PLPPR1, IGDCC3, SLAMF7, MAGEA4, GAPT, LST1, HLA-DQA2, CD1C, TCERG1L, SIRPB2, NTM, IL21R, CPA3, RPRM, CD7, LHX1, TNFSF13B, GZMA, BTBD17, TIGIT, OLR1, CD247, CROCC2, GPR65, SSTR3, C1QB, VWA5B1, FGF19, IGSF21, IHH, PHF21B, CD70, IRF4, ADAMDEC1, ITGAL, ARHGAP15, CYBB, HAVCR2, UBD, MMP13, C1QC, FCGR2B, LRG1, TDO2, CTXND1, CCR2, LEFTY2, SELL, CXCL10, CXCR3, LAPTM5, SLAMF8, HLA-DRB1, PADI3, TSPEAR, EDN3, SOX3, PSMB9, FMO2, SPSB4, CD3G, SPMIP5, SCGB2A2, FAP, LILRB4, PLEKHS1, CXCR6, NKAIN4, PTPN22, LCN2, CCL4, LRTM2, TFEC, CLEC12A, LUM, CXCL17, CRISP3, FOXN4, SFRP2, SIRPG, FCER1G, GBP2, SERPINI2, GALNT13, TMEM72, CCKBR, S100A7A, CHRND, ALOX5AP, ANKRD22, TSPAN8, HTR3A, LIN28B, IGFN1, SASH3, CCL5, CLEC5A, HP, IL15RA, MYH7, TREM2, APBB1IP, TMEM151B, IL2RG, S100A9, IL15, TPSAB1, DNAI2, FBN3, CSF2RA, CYSLTR1, IGFL1, CCL22, BEX1, NCOR2, HLA-DQB1, LAIR1, USH1C, ZBP1, TUBB2B, PTPN5, EOMES, HLA-DRA, SERPINA1, IL7R, SAA1, BBOX1, RNASE6, PLAAT4, HMGA2, SAA2, IGFL2, IDO1, CFAP65, GRIK5, COL2A1, LGR5, TOX3, CD69, HLA-DPB1, GPR12, PCP4, VAV3, ST8SIA3, SOX11, C6orf118, SAMSN1, TYROBP, C3orf80, APOL3, SNX20, PTPRT, ZBBX, TLR8, SLIT1, LAMA1, CECR2, MATK, DEFB1, DIO2, GZMB, CLEC7A, CD8A, C1QA, COLEC11, MYH6, GATA4, PTGER3, EPHA7, CXCL11, FGF7, CD86, CLEC4E, ARX, CD3D, ATP1A2, MYOD1, CYP24A1, FABP4, SALL1, ECRG4, ITGB2, CYP2W1, LRP4, TNFSF14, FOXL2, PTPRC, SDK2, PDCD1LG2, MS4A1, EBI3, FGF17, CD1A, CASR, GZMK, RGS1, IGF2BP1, ZCCHC12, STEAP4, C3AR1, GNLY, PAX3, IL2RB, GDF10, SPRR2F, RHOH, HPSE2, COL10A1, BATF, MZB1, CD48, GPR84, HLA-DQA1, PRF1, CHRNA4, PTGFR, SLC28A3, PLA2G2D, MAGEA9B, STUM, SIGLEC14, FSTL4, FCGR1A, TPSB2, POU3F3, CCR5, S100A8, FPR1, CNMD, MAPK4, ITGB6, SIT1, OR2I1, GBP5, NR5A1, CCL11, VWA3A, DPYD, CXCL13, EPYC, JCHAIN, SV2C, MROH2A, ZNF683, BIN2, SELENOV, TRIM71, ATP4B, POSTN, CD300LF, MT1M, ALPK2, COL9A1, COL9A3, ELAVL3, MNDA, CD1E, GLI1, FGF3, ADGRF4, HLA-DPA1, GAL3ST3, CD53, PDZK1IP1, GPR183, FFAR4, FCER1A, GPR82, EVI2A, LOC102724971, TYMP, LRRTM4, RBPJL, AIF1, SULF1, ITGBL1, C5orf46, IGLL5, DLK1, GZMH, SLC39A5, RARRES1, FREM2, SLC5A12, CST7, EVI2B, SERPINB7, CD2, TNIP3, GBP4, FDCSP, NNMT, PRSS56, DPYSL5, IMPG2, STAR, GREM1, P2RY13, LY86, FCRL5, CLDN19, KRT6A, IBSP, GABRG2, GPR141, OMD, JPH4, TMEM132B, LGSN, NKG7, CCL20, MILR1, KIF1A, ANKRD33, ASTN1, IL12RB1, INHBA, PAX2, RCOR2, CD3E, EMILIN3, DDX25, KRT16, C4orf54, CELF3, VNN1, SLAMF6, GSDMC, POU6F2, CAMKV, TLR7, FYB1, VTCN1, MSI1

Column: JCMM-25-9617-s004.xlsx-C2_subtype-Table_S1_The_differentially_expressed_genes_of_C2_subtype
Caption: of 520, 292 and 43 DEGs were identified in C1, C2 and C3 (Table **S1**)  Table S1  Click here for additional data file
Genes (184): ACTA2, ALPK2, STAR, GFRA1, STMND1, POSTN, PODN, VCAM1, AEBP1, SERPINB7, GFPT2, CXCL14, SERPINI2, ADAMTS2, ADAMTS12, NT5E, SVEP1, IGF2, FAM180A, PTGFR, CDH11, CD1A, THBS2, TGFBI, CCN4, MMP2, ADIPOQ, HMGCS2, C5orf46, F13A1, ZNF469, FNDC1, CCDC80, MOXD1, STEAP4, OMD, DCN, ASPN, SLC28A2, PLAC1, COL5A2, TRARG1, LRRC15, FGF7, KCNA1, CFAP276, EDN3, NKX3-2, COL8A1, C4orf54, FABP4, MYH6, COLEC11, GREM2, KRT6A, TLR8, CLMP, IGLL5, PAPPA, PYY, ADH1B, LUM, CRYGB, SSC5D, COL6A3, MEOX2, GALNT5, GREM1, COL1A1, FBN1, SERPINF1, TFF2, COMP, GJB2, CDH12, TPSAB1, HNF1B, IL7R, CFAP107, COLEC12, LOC102724971, EPYC, TIMP3, INHBA, CTSK, CSF1R, RXRG, ACTG2, CPA3, TLL1, PLN, BNC1, CSMD2, LOX, CADM3, CXCL12, ZBBX, ITGA11, MMP11, MS4A1, SERPINE1, CD1E, PAX2, PCDHGA12, ZFHX4, PPP1R1C, C3orf80, TEX15, MSC, FMO2, FDCSP, NCAM2, IL21R, SIRPB2, SST, NR5A1, PTGER3, SLC12A1, CSAG1, COL3A1, MMP13, NTS, PRRX1, VGLL3, KERA, COL6A6, ITGBL1, LGSN, FOXA2, DLK1, COL10A1, KCNE4, COL11A1, FAP, TSPAN8, MAB21L2, VSTM2L, ISM1, SOX3, ADAMTSL1, CCL11, DGKK, TPSB2, MROH2A, PCP4, FCRL5, NUPR2, TENM3, NNMT, LYPD2, VCAN, IRAG1, SFRP4, BCHE, IMPG2, OLFML2B, KIF26B, SCG2, ANXA8, SORCS2, SULF1, MEGF10, NTM, ADAM12, DPT, RARRES1, MEIS3, IGFL2, FN1, SIX3, SCGB1D2, PTGIS, CMKLR2, GZMK, COL2A1, PDLIM3, ELAPOR1, DPYSL5, CRISPLD2, DIO2, BARX1, SFRP2, PLAU, COL5A1

Column: JCMM-25-9617-s004.xlsx-C3_subtype-Table_S1_The_differentially_expressed_genes_of_C3_subtype
Caption: of 520, 292 and 43 DEGs were identified in C1, C2 and C3 (Table **S1**)  Table S1  Click here for additional data file
Genes (33): CLDN19, AJAP1, SCGB2A1, MAGEL2, CSAG1, TIMP3, IGF2, CSAG3, IGLON5, GPR15LG, GAL3ST3, SLC13A2, DAPL1, CXCL11, DPP10, HMGCS2, PIP, MYT1, PIGR, SCGB2A2, CXCL10, DEFB1, FBN3, ELFN2, EYA4, NKAIN4, PLXNA4, SCGB1D2, MFAP4, GJB1, IDO1, SST, SOX11

Column: JCMM-25-9617-s002.xlsx-Sheet1-Table_S3_A_45-genes_classifier
Caption: predict the subtype of the GSE32062 dataset using a 45‐gene classifier (Figure 5A, Table **S3**)  Table S3  Click here for additional data file
Genes (45): GJB1, POSTN, COL2A1, ADH1B, SCGB2A1, SFRP4, PAX2, COL11A1, DPYSL5, EPYC, CXCL11, IGFL2, LIN28B, SLC13A2, MYH6, OMD, MMP13, IDO1, SCGB2A2, LHX1, SST, FAP, THBS2, EDN3, SCGB1D2, COL10A1, ITGBL1, DEFB1, LGSN, CSAG1, TUBB2B, NR5A1, SIX3, HMGCS2, PIGR, CXCL10, FGF19, DLK1, FGF17, DAPL1, NTM, SFRP2, PIP, CLDN19, LRRC15
